Paper: PMC10162434 (part 4 of 4)
Gene lists read by software from the paper's tables and supplementary files (Rummagene). Names were converted to human gene symbols, whatever the organism studied; row order is not kept.

Column: table_s2_ddad007.xlsx-Schwann_cells-Unnamed_0
Caption: PCW and later (20 and 21 PCW) stages of development of the second trimester (**Supplementary Material, Table S2**)  Click here for additional data file
Genes (150): JUN, RPS28, RPL10, THAP3, COL18A1, RPS25, DKK3, RPS11, RPS15, RPL29, RPL30, RHOC, CBX6, PTN, CCDC3, WFDC1, GFRA3, CADM3, RPL13, RPS23, RPL18A, CD59, TMEM176B, ENTPD2, RPL32, TACC1, RPL15, GABARAP, RACK1, RPL13A, RPS12, RHOA, RAP1B, RPL37A, RPL41, SEMA3B, RPS8, RPL31, RPL7A, RPL11, UBA52, NRBP1, PHLDA3, MT-CYB, MIF, RPL21, RPS21, LASP1, RPL23A, ARPC1B, CD99, RPS15A, RPS9, GPM6B, RPLP1, RPSA, MT-ND4, MFAP4, RPL24, CCN1, MATN2, EIF1AY, ART3, COL3A1, RPL34, PMP22, ALDH9A1, RPS18, MT-ND2, RPL37, PTPRZ1, RPS26, RRAGA, DEGS1, MT-ND5, LMTK1, TNFSF12, HBG1, RPS4X, RPL7, B2M, FADS3, NDRG2, TCEAL9, RPS20, EFEMP2, RPL35, COL6A2, RPL26, RPL12, MCAM, MT-CO1, RPS4Y1, RPS27A, CRYAB, RPS16, EEF1B2, RPL22, RHOB, SOX2, RAC1, RPS3A, RPS27, RPL9, RPS24, RPL23, RPS14, RPL19, FBXO7, COBL, RPL38, RPLP2, IER2, RPL3, MEGF6, RPLP0, RPS6, NACA, RPS7, PRNP, CST3, DDX3Y, FILIP1L, RPS19, RPL14, STEAP1B, RPL27, RPL17, FOS, RPL27A, RPS29, RPL28, ZNF775, RPS2, L1CAM, RPL36, FHL1, RPL18, RPL39, COL16A1, DUSP1, RPL6, RPL10A, RPS5, ZFP36, VWA1, POSTN, APP, RPL35A, LRRC4C

Column: table_s2_ddad007.xlsx-Melanocytes-Unnamed_0
Caption: PCW and later (20 and 21 PCW) stages of development of the second trimester (**Supplementary Material, Table S2**)  Click here for additional data file
Genes (289): MYC, OXA1L, TMEM59, RPS20, CD99, OCIAD1, TMBIM6, CCNI, CD63, BHLHE40, EIF1AY, PABPC1, DBI, MTURN, COX7A2L, FKBP8, PYGL, EMP3, COMT, RPS21, CD44, ATP6V1B2, GSTM3, CSDE1, TCEAL8, PIR, MT-ND1, GPX3, RPS4Y1, IGFBP7, PDLIM1, HSP90B1, PEG3, BNC2, MT-ND2, RPS29, NDUFA7, RPS26, TPT1, NAP1L1, RPL8, RPL22L1, EMCN, RCAN1, CYP27A1, PRNP, TIMM13, AP2B1, PNMA1, BCAN, FOS, OLFML2A, RPL13A, HSPB1, WSB1, SPRY1, ZEB2, IGFBP2, CCDC71L, HLA-B, MT-ND4L, NFE2L2, RPLP0, FOSB, RNH1, CTSF, EIF1AX, RPS28, VMP1, HSD17B14, SNTA1, CTSK, MIMS2, SERPING1, BAMBI, RPL36A, ZFAND5, TIMM17A, TYRP1, RPSA, RPS27, ZNF141, PHF19, CD59, RPL38, AP1S2, CITED1, DDIT3, ZNF749, ANXA2, JUNB, DUSP1, SYBU, TRPM1, PSMA4, SARAF, ZNF358, VPS51, CAV2, PSMF1, PDE4DIP, ID4, HSPA1A, EIF3L, COX7B, GABARAP, RPL24, CEBPD, KLF4, PTTG1, MAFF, RPL27A, MT-ND3, BAIAP2L1, HEXB, RPS11, PDLIM3, YWHAZ, EIF4B, ADRB2, CHCHD2, PTN, S100A13, GADD45B, HNRNPA1L3, CCDC51, ATG3, CHST9, EIF4A2, RPL21, CCNL1, MLIP, RPS18, ARF5, HSPB2, RASSF3, CTSC, LGALS3BP, IMPDH2, SERTAD1, RPL37A, PTGDS, MT-ATP8, MT-CO2, MT-ATP6, SMDT1, EEF1A1, ALCAM, NBEAL1, SLC25A5, TSPAN10, SNRPE, CSRNP1, HSPA1B, CTSD, ZFP36, CIRBP, EDNRB, RPL23, BCHE, MIF, HDAC1, TRIOBP, GABARAPL2, ANXA1, ROPN1B, LNP1, BCL2, RPL10, PTEN, STAT3, CDIPT, YPEL3, NR2F6, DCT, VAMP2, TMBIM4, BTD, MLANA, IER2, MXRA7, SERPINF1, LONP2, EFHD1, EEF2, UTY, MAP2K2, NDUFC2, NR4A2, RPS10, GAPDHS, ARLN, RARRES2, ATP5ME, JUND, RPL31, SLC24A5, RHOB, MFGE8, JUN, MAPKAPK2, NECTIN2, TSLIG3A, MITF, MAL, SFPQ, LETMD1, EIF4EBP1, CD9, STXBP6, PIP4K2A, PFDN5, ATP5F1E, CAVIN1, ARID5B, MT-CO3, SOCS3, LSAMP, NANOS1, GAD2, DMKN, NIFK, RHOBTB3, RPS19, PPT1, SWAP70, HACL2, RPL37, RPLP2, CRYAB, ATF6B, TM7SF3, CTSL, UQCRB, MLPH, ID2, RNMT, ALKBH5, FTL, FTH1, GNAS, RPL27, B4GALT5, H3-3A, VIM, SELENOP, BTG2, ID1, RPS12, DDX3Y, NFIL3, RPL35, TFAP2A, TOMM7, TM2D3, NIBAN1, HEBP1, HBG2, SERF2, AP2M1, ENTREP1, MMP2, RPS15, PNMA3, HMCN1, HSPA2, BTF3, LTBP4, CRYL1, PEX6, SERPINB6, GPNMB, ANXA11, RRAGA, VEGFB, H2BC21, RPL23A, PRSS23, TRA2B, SYNPR, RPS23, PEBP1, RPL17, PMEL, TP53I11, EZR, MAT2A, TXNDC15, ABHD14B

Column: table_s2_ddad007.xlsx-Pericytes-Unnamed_0
Caption: PCW and later (20 and 21 PCW) stages of development of the second trimester (**Supplementary Material, Table S2**)  Click here for additional data file
Genes (765): CLIC1, SAMD11, TSPAN8, ALDH9A1, CDO1, GPC3, RING1, TMX2, KMT5B, GOLGB1, CLEC14A, ARMCX2, MIF4GD, RPL37A, PYROXD2, B4GAT1, RPS24, MBTPS1, RILPL1, BTN3A3, AEBP1, MCL1, SLC5A3, CBR1, NME6, COL6A2, PIR, TMEM43, RRP36, PITHD1, RPL29, CASP1, RPL23, SELENOP, TRAPPC12, DBP, MTUS1, C1S, TRIM22, PGGHG, ADAMTS9, CTDNEP1, LIMCH1, RRAGA, JHY, LRP10, IVD, PURA, CCL2, MXRA7, EIF5A, HSP90B1, ZBTB22, IFT57, CHST2, RPS15, TACC1, RORB, FOXC2, DYNC1I2, RPS26, ZNF576, NR2F2, PFDN2, IRF8, TRAF4, TAF6L, SERPING1, DYNLT3, RPL27, EEF1A1, ABHD14B, HLA-DPA1, NAGK, COX7C, BRD9, INTS10, TBL2, VAMP3, BTG3, GRIK1, GPR137, CKB, CYP39A1, SYNPO2, TXNRD1, OLFM2, UACA, MID1IP1, DNAJB1, SHOX, RPS18, TMEM176B, MIDEAS, CARD16, SMYD4, MT-ND5, PTMA, LTBP4, ETS1, DST, ZNF503, NAPA, GULP1, LGALS3BP, ING4, PCDH11X, OGG1, COX7A2, YWHAZ, HBA2, JUNB, SINHCAF, RPL41, GTF2IRD2, HLA-C, RNF146, HINT1, EIF1AY, IL10RB, COL6A1, HEXA, RNASE1, RPLP1, XAF1, USP9Y, ZFP36, SMIM14, RPL7A, CAT, RPS8, SRSF6, RDH10, IER5, NRARP, RPL24, NAMPT, DRC8, COL16A1, VDAC3, RPS12, CDCA7, RPL37, OLFML2B, RNASEL, FMO3, PDGFD, SPART, ACOX2, VIM, MMP23B, DKK3, TMEM200C, GSDMD, MSC, GUCY1A1, PET100, CREM, NFASC, SOCS1, SOX15, PER3, LDOC1, TARS1, SYNC, ALDH2, PTTG1, BAZ1B, NBDY, CADM2, FAM43A, COL1A2, RGS5, NAE1, MIF, DUSP1, VSTM4, ATG3, HLA-B, REST, APOL6, CCDC90B, TLE2, SASS6, REPIN1, RPS3A, UQCR10, CPQ, UTY, CERCAM, C1R, SOD3, LHFPL6, SNX21, TIMM21, GADD45B, REM1, TPR, BMP4, RPS27A, RBM15B, EIF3L, SULT1E1, ACOX1, C2orf69, SLC2A1, SERPINB6, OCIAD2, CYP27C1, UPK3BL1, IFIT3, RPS9, IDUA, SERPINB1, PDXDC1, NCOA4, CNTN3, RPS14, FBXL17, MT-ATP6, SORBS2, CCNDBP1, SIAH1, HTRA1, PNRC1, RPL9, MZT2B, ATP5MJ, HLA-E, BCL6, GSTM3, PLAAT4, ANXA11, RPA2, SLC35E2B, OAF, SYNE2, BASP1, TMEM179B, HAS2, HBG1, MRPS6, ZNF91, MAPK10, RPL31, RPS15A, CSDE1, SPG7, RPL18A, ZNF771, RPL10, NGRN, FBXL4, GAS1, CLDN11, SFPQ, IL34, TNFSF12, HHIP, YPEL2, PSMB9, TXNL1, BAG3, FBXL3, RPL36A, CTSO, HSPA8, MXRA8, RPL36, FBLN5, TNFRSF1A, CRCP, CP, RPL12, HSPB2, ZBTB20, DOK6, ASMTL, NAP1L3, MAN1C1, CYS1, ZNF84, GGT5, TCEA3, YTHDF2, PTGDS, CAMK2N1, PRICKLE1, PCDH7, MT2A, AKTIP, CTSD, DIS3, TPM4, ID3, P2RY14, PNMA8B, SLC38A11, HMGB1, ABCD4, ABI3BP, ZNF268, USF2, A2M, MRPL18, ZHX1, MLYCD, COL15A1, RPS19, RPS20, SPRY1, SMPDL3A, MAGED1, SDCBP, FOS, EIF4B, ARL2BP, COL3A1, GET3, KCNK4, CRBN, LIF, ZFY, RUNX1T1, NABP1, ZSCAN26, ZNF580, ATP5ME, TUBGCP2, SOCS2, CCZ1B, RPS7, KITLG, RARB, ISCU, RAMP2, AR, CCZ1, TMEM176A, IL1R1, PROCR, PSMC2, PRSS35, GAS6, ABHD5, ORAI3, PITX2, TRIP11, MT-CO3, LGALS8, COQ10B, ENSA, MAP2K7, ARF5, PPP1R1B, PMP22, COL4A2, SLC71A1, ID1, RPS6, POLM, CD99, HNRNPA0, NFIL3, NFIX, FBLN1, RPL21, VMP1, CCDC8, AP2A1, CCND2, FAU, RHOB, TXNIP, RPL8, FBXL5, ROCK2, RAB7A, LIFR, ATF6B, PDLIM2, TGFB1, SELENOM, JTB, SETD2, ASB8, ZNF358, MFAP4, GLIPR2, FOXF2, GOLGA1, NFIC, CCDC159, EVA1B, DTWD1, BTG1, PRNP, HMGB2, RPS23, ABHD14A, SELENOW, BRWD1, MT1A, IMPDH2, FAM120AOS, MTRES1, DCT, FAM162A, RPL39, ZFYVE21, MBIP, SNX5, LTBP3, IFITM1, HERPUD2, PRAF2, APLNR, UBL5, APLP2, ACOT2, ALCAM, CNOT7, ECHDC3, MEST, DUSP5, SLC6A6, ELP4, PCSK6, RNASE4, RPSA, EFEMP1, CXCL12, CIRBP, TADA3, TRIM56, MT-ND3, RHBDF1, HRC, TMSB10, IL11RA, RPL6, EGR1, FBN2, EPHX1, MRNIP, METTL26, LTBR, PTN, SDHD, GPM6B, EIF3B, CNTN1, CAVIN1, MYH11, C11orf96, PEX6, IFI35, TRIM8, SELENBP1, CCNL1, MRGPRF, GATAD1, NR1H4, SFRP4, RPL13A, NR1H3, CASP4, ANKRD65, ST13, CYSLTR1, RPS29, SEC61G, CNBP, PYGM, TRAPPC1, S100A11, MGMT, LASP1, FHL1, B2M, GATD1, MBNL2, APOE, C9orf78, MTSS2, RPS28, SEMA3D, SMIM20, PEX3, CD302, MT-CYB, B3GNT9, RPL18, IER2, ALDH1A1, RIC8A, IKZF4, APOBEC3G, ZBTB37, SSX2IP, HELZ2, TMEM88, NTRK3, RPS16, IFI6, SYTL5, HYI, HSPA1B, CITED2, ARRB1, LAMP5, HIF1A, RPL27A, CDC42EP5, PAWR, TXNDC9, HGSNAT, ATP5F1E, COL5A3, RNF5, PHACTR2, EMC4, RBM4B, FAXDC2, WRNIP1, BKGD, LAMP1, CH25H, RPS4Y1, ANXA1, ANXA7, RNF10, MAGEH1, TMEM47, TRAM2, DMWD, PRSS12, PLVAP, GEM, CDC42EP4, SPARC, RPS4X, RPL38, SOCS3, NREP, FLRT2, YBX3, SMDT1, COL4A5, RPLP0, ZNF429, RPS11, HSPA1A, STX17, HSF1, IMP3, RPS5, YWHAG, CHN1, RPL30, FAM114A1, SULT1A1, THRAP3, ZBED1, USE1, THAP7, SLC40A1, ZNF680, POLD4, SNTB2, STMN1, ABHD8, ELN, SLC3A2, UBA3, RPL11, SPON2, TUSC3, PSME1, ARMC10, EHD2, CAVIN3, FXYD6, GPRASP2, PITX1, IGFBP2, SLC26A7, RPL22, ITGB5, RUFY1, RCAN2, AP2M1, NOL9, HBG2, SCUBE2, H3-3A, PKDCC, ZNF385A, NQO2, HCFC1R1, ECH1, CST3, FAM13C, RPL34, PYCR2, TMA7, CGAS, CD248, DDX3Y, GNPTG, SGCE, NSMCE1, PRELP, FOXS1, APOL4, RPL19, SSTR1, ARL5A, CDH11, SNRPE, MFGE8, NME3, NRP2, HNRNPA1L3, NDUFB1, ARID5B, BCAM, SOSTDC1, ADNP, RPL35A, TECR, RPL26, IGF2BP2, GLB1, MRPL46, CCNI, HSPA5, RPS2, EBAG9, RPLP2, CDC42BPA, MT-ND6, EMP3, ALKBH3, RPL15, THRA, NDRG2, HPS5, FTL, NFKBIZ, ADIRF, TCEAL9, MDK, COX6C, SPARCL1, COL1A1, LDHA, SHISA2, GGPS1, NFKB2, RARRES2, TMEM126B, RPS21, TMSB4X, CD59, UBA52, DBNL, FXYD1, NLRP1, RPS27, KXD1, PLEKHA5, DNPEP, ZBTB35, RPS10, RPL32, NDN, CHST12, KIFBP, SUB1, PAFAH1B2, BOD1L1, TMEM59L, YPEL3, MKKS, PDE1C, TSPYL1, EPRS1, ORAI1, GABARAP, CARF, CBX6, RPL14, SCAF8, HEBP1, LAP3, MT1M, LYSMD2, RCHY1, ABCA8, GMPR2, VPS51, EEF2, RAB2A, SSTR2, RPL17, SAV1, URI1, SDF2L1, PRCP, HSPA2, IRF1, SLC35A1, PIGT, SGSM3, CXCL16, RND3, ENPP1, ANXA2, TPST1, CFH, PNMA1, C1QTNF2, EVL, PLCG2, TOPORS, SCARA5, DNAJA1, GATAD2B, JUN, KDM5D, RPL3, GSN, IGFBP5, RPL13, DCAF5, FBXO44, PLTP, PEBP1, F10, ARHGAP15, CBLN2, JDP2, PLPP1, ANGPT1, TMEM120A, GNG7, RPL23A, EIF1, FOXC1, RBM4, ALKBH5, LYRM9, S100A6, STUB1, NAP1L1, BTG2, AP2A2, NOL11, SLK, PMEL, SF3B1, LMOD1, RPL35, PABPC1

Column: table_s2_ddad007.xlsx-Smooth_muscle_cells-Unnamed_0
Caption: PCW and later (20 and 21 PCW) stages of development of the second trimester (**Supplementary Material, Table S2**)  Click here for additional data file
Genes (589): FILIP1L, ADAMTS6, NPNT, RPLP0, RPL36, ZNF766, RPL27, SMTN, MXRA7, BCAP29, CYTL1, RPL32, ILK, YBX1, RASSF2, DUSP1, TMEM47, AKAP6, TUBE1, HNRNPA1L3, MYOM1, NOC3L, PRKAG2, KANK2, RPL37A, ALDH1B1, YWHAB, CCN1, SSH3, HSD17B12, ZNF358, PNMA1, MFGE8, IL11RA, RNF167, DCT, PRPSAP1, MRPL18, CXADR, ING4, PITX1, MAP1B, EGFL6, ISCU, FERMT2, ATP1A2, FHL1, CD9, PRRX1, TRIP11, RPS11, DACT3, MATN2, SIAH1, THOC2, RCOR1, HMGA2, CDS2, FGF13, CMPK1, RPL7A, BAG2, RPS21, ECH1, UQCR11, VASP, INPP4A, HBG1, MGP, SSPN, LZTS2, CAPZA2, SBDS, CAP2, ACTA2, PRSS35, IMPA2, FN1, TTLL7, EIF1AY, FAM13C, WFDC1, RPS12, RPL30, TACC2, DNAJC4, MRGPRF, RAB9B, TWSG1, DYM, DES, ARL2, JPH2, PNCK, SERPINE1, PROM1, HSD17B6, PLCB4, BASP1, ACTG2, RPL3, FLNC, CAV1, PDE5A, MEX3B, DNAJA2, MYLK, CAPZB, ARL2BP, RPS6, LMOD1, CHURC1, CKB, NECAB1, EPB41L2, RPL29, RPS27A, DST, VIM, SNRPF, MSRB3, MAP1LC3A, RPL41, KCNJ8, NAP1L1, CDH2, NCK2, IRAG1, RRAD, SRSF5, MFAP5, DIRAS1, MKRN1, TCEAL3, LBH, FOS, RPS28, MYH10, WDR1, GADD45B, TACC1, OSTC, DCN, ID3, TPM4, RARRES2, CCND1, JUND, S100A11, HSPA1B, CRMP1, TCEAL1, RRAGA, SULF1, CSRP1, TSPO, ACTN1, ITPR1, RBP4, FAM89B, RPL18, FBLN1, ATP1B2, MYDGF, RNF10, RAMP2, HBG2, HIGD1A, CUL1, PCP4, RPL35A, KCNMA1, COL8A1, DOK6, PSMD7, NDUFA13, TPM2, P4HA1, RPL26, HAUS2, MYO1C, CD59, TBC1D1, RPS15, MDK, PRKRA, FAT3, ZBED1, PPP1R14A, PPP1R1A, GPR37, RPS14, PGAM2, ACTN4, PSMD4, HSPG2, NDUFV1, ROCK2, SKIL, FLNB, CFL2, FABP5, CRABP2, AOC3, PPIB, ANKMY2, ABTB1, RPL35, UQCRFS1, PPP1R3C, PDGFRL, SVIL, RPS8, FHOD3, ADCYAP1, MRPL3, ADAMTS5, HDAC5, ZNF385D, RGS5, TPM1, ITGA7, PDCL3, SGCG, VDAC3, ZSCAN26, RACK1, RPL13, MYH11, KLHL23, PPP1R12C, MGLL, RPL10, ZYX, PLN, PHPT1, ANAPC15, ITM2C, PPP1CB, EHBP1L1, CAV2, CH25H, GCHFR, GNAS, FBXL22, LGI4, NENF, ACTR10, MLXIP, RPL27A, VAMP3, CHRM3, CTDNEP1, RASGRP2, DDX3Y, VCAN, WIF1, BHLHE41, PPP1R12A, RPL31, CDH3, BLMH, RPLP1, BMP5, TMEM119, KGD4, RPS20, RPS27, RPE65, RCAN2, PBXIP1, ACO2, SDHD, RBM38, USO1, MT-ATP6, CCN2, GSTK1, TAGLN, TXNIP, SH3GLB2, RPL11, GRB2, RPL34, TSN, SOSTDC1, MYL9, EPS8, SLMAP, FGF2, DMD, RPL24, YWHAE, PFN1, ZDHHC14, EFCAB14, IDH3A, RPS3A, ST6GAL2, APP, LOXL1, ALDH7A1, PCLAF, SYNM, MITF, SOX11, C3orf70, KCNMB1, CPT1A, TIMP1, C1S, ZSWIM6, HSPA1A, PRELP, YPEL5, CNN2, SFPQ, CTXN1, TMA7, RPL22, SRRT, CXCL14, TSPAN2, PSMC2, SYPL1, ALDH1A1, EHD2, TEAD3, CDC42EP5, RPS7, APBB1, COL9A3, FLNA, RPL38, RPS23, EIF1, RASL12, FOXN3, ATP5MG, RSPO2, HLA-C, ENOPH1, TMEM59L, RPS26, MT1E, RPS15A, ATP5F1E, CRIP2, CYP51A1, CITED2, DSTN, CYB5R3, KHDRBS1, SPSB3, POLR2L, SGCA, ALKBH5, PAWR, IGFBP2, RPL12, ACTB, COL4A2, REM1, ADCY5, KIF5B, SRPK3, RNF115, SPEG, RPL14, HPGD, TBL1XR1, PRKAA2, TLE5, PHF13, RPL6, RPL28, DGKI, TBCC, RO60, NFIC, LONRF2, TCF4, TUBA1B, TMEM150C, SELENOM, MAGEF1, VPS72, NPTN, EEF2, CNNM2, ROBO1, CRYAB, KDM5D, BTG1, RPL15, OTUD1, RPS19, HSPA5, MIF, ITGA8, RPL18A, CST3, RPL37, GABARAP, NKD1, COL12A1, DLC1, RIC3, ACTR1A, HOPX, CCDC8, RPL21, NDUFS5, TUSC3, RPS24, FXYD1, COL14A1, FILIP1, UTY, SH3BGRL, NFIL3, FBXO32, SAE1, CAVIN1, PDIA6, ALDH2, MSH2, PLCG2, RPL13A, ANXA2, RGS2, PRUNE2, SYNJ2BP, ACTC1, PABPC1, AKAP12, ANXA11, RNF146, GUCY1A1, GBP2, CASQ2, ZNF703, TRAPPC4, DPYSL3, YTHDF1, NSMCE3, RPL39, MARVELD1, PLEKHO1, RPL9, ARHGAP10, CALM2, COL18A1, ALCAM, RPS18, PLAC9, VKORC1L1, PTPRD, CBX6, GYG1, RBPMS, RPLP2, DMPK, BGN, AKAP9, PPP4C, CLIC4, BCAP31, LPP, MRPL55, ACOT2, CLU, PTMA, LOX, TIAM1, GOSR2, C11orf96, CD151, RAB7A, WLS, LUM, BTG3, RPS4X, RPL23A, SATB1, LGALS3, SNRPE, PTP4A3, BZW2, THBS2, C5orf24, RPS4Y1, HSP90B1, PALLD, BMPR1A, JMY, PTN, XBP1, WASHC1, CAT, NR2F2, USP9Y, REPIN1, MIEN1, INTS12, TGFB1I1, REEP3, DTNA, TMEM229A, CSDE1, PTBP2, PCOLCE, MCAM, CNN1, PPP1R12B, GRSF1, LMO4, DLGAP4, FAM229B, MOB2, OGN, A2M, ARHGEF25, TMSB4X, PDLIM3, PITX2, HSPB7, STMN1, UBE2V2, COX7C, RPS5, TRIM56, CTPS1, RHOB, PLXDC2, RGMA, RPS29, MPRIP, ZFY, HSPB1, NCOA7, LY6E, ANXA7, NOXA1, SEMA3C, MARCKS, MAF1, BOK, GET1, THYN1, RASSF3, WFS1, GSTP1, RPS10, NET1, PPA2, TIMM9, LIMA1, BCAM, SMOC2, RPL17, NDUFA7, NKAIN4, RPS9, ANXA5, TMSB10, ACTG1, TSEN34, HINT1, TRIM28, JUN, CXCL8, PKIG, SORBS2, RPL23, RPS2, RPL19, ARPC2, FNDC1, CTSC, AOPEP, MAP3K20, TMEM109, RCAN1, RPS16, NEXN, ANXA4, EMP3, ALDH9A1
